Paper: PMC7517826 (part 1 of 13)
Gene lists read by software from the paper's tables and supplementary files (Rummagene). Names were converted to human gene symbols, whatever the organism studied; row order is not kept.

Column: 13045_2020_941_MOESM17_ESM.xlsx-Supplementary_Table_10-Supplementary_Table_10_The_up-_and_down-regulated_genes_in_P20-Post_compared_to_the_P20-Pre
Caption: cluster into 16 clusters and summarized them into four groups (Fig. 4a, Supplementary Table **7**)  Additional file 17: Table S7. Marker genes in subdivision t-SNE map of AML progenitor cell cluster. Table S8 DEGs in RP gene high clusters. Table S10. The up and downregulated genes in P20-Post in comparison to P20-Pre. Table S11. Marker genes of refractory and non-refractory cells. Table S14. Highly expressed genes in AML in comparison to HCL
Genes (509): MYL12B, VPS35, RBX1, TXN, VDAC1, CCT4, RPS27L, C9orf78, SRSF3, CALCOCO2, N4BP2L2, RTN4, HADHB, CD53, UQCR10, NAA38, LY6E, IMPDH2, RPS26, TMEM59, GSTO1, PSMA3, ARPC1B, HLA-DMA, COX20, CFP, COX7A2, B2M, PHB2, TPRKB, CACYBP, ATP1B3, NDUFB6, HSD17B11, ENO1, ATP5PO, SKIC8, PCBP1, RAB1A, COX7B, TTC1, JTB, MRPL22, LAPTM4A, SLIRP, CKLF, DPY30, YWHAE, IDI1, MPP1, CAP1, BIN2, SUMO1, PSMB1, SAP18, COX7A2L, RAP1B, CD38, HSPA5, COMMD3, CIAO2A, PSMD4, CD33, DNAJC15, NOP10, SNX2, SNRPG, IGLL1, SF3B1, COXFA4, SERBP1, TMEM147, NDUFA12, IGFBP7, VAPA, SNRPD1, APEX1, ANXA1, UBE2E1, PCMT1, MRPL51, SARAF, CD47, FKBP3, EIF3M, NDUFB4, PSMB6, EMP3, CDC123, ETFA, ATP5MC3, DDX17, CD164, UQCR11, ATP6V0E1, UBE2D3, SNRPC, HGF, MRPL21, CALHM6, SEPTIN7, LSM5, CD58, EXOSC8, HPGDS, STMN1, SOD1, HCK, SSBP1, SDHC, VPREB1, RBIS, DNAJA1, CCT6A, ZFP36L2, MDH1, EIF3H, AIF1, BRK1, RBM8A, ELOVL1, NUTF2, ADRM1, ATP5F1A, ARLN, NDUFA3, UQCRC2, DUT, LAMTOR2, CD52, RNASET2, TRAPPC3, OSTC, EMC4, RTF1, CSDE1, XRCC5, TMEM123, PTTG1IP, RPL36AL, UBC, NIPSNAP3A, CIB1, CYCS, SREK1IP1, SMIM24, GMFG, MRPS18C, SNRPD3, ATP5ME, TAGLN2, CFL1, HLA-DPB1, CMTM6, FAM32A, ITM2A, EIF6, IFT25, UBB, PRSS57, POMP, RPA3, RTRAF, MRPL1, DNAJC19, MRPS15, PRDX4, BNIP2, STMP1, COMMD6, FOS, NBDY, NDUFA13, TMEM230, COX6C, LMAN2, KTN1, UBE2L6, SFT2D1, PTRHD1, HLA-DRB1, MOB1A, TNFSF13B, FKBP2, PYM1, PIN4, SELENOW, VSTM1, SMIM3, TAF9, TPM4, SRSF5, LGALS1, MED4, SERPINB6, ARPC2, MORF4L1, TMED9, RNASEH2B, FKBP1A, TPI1, AKR1A1, TMED10, TUBA1A, OCIAD1, UCP2, ATP5F1C, MKKS, YWHAQ, TMCO1, ATP5MF, ARL6IP5, ARF4, C11orf58, IRF2BP2, ABRACL, RAB11A, ACTR2, TRAPPC1, ILF2, CCT3, PSME2, DYNLRB1, GYPC, CLEC11A, ADI1, HEXA, CTSC, CYC1, LAMP2, SRI, CD44, BAX, RANBP1, CCNG1, BST2, ANXA2, SEC61B, TRMT112, POLE4, CAPZB, ELOC, DDX18, PDLIM1, CCNDBP1, EIF3I, LAT2, DARS1, ATP5MK, H2AZ2, PGK1, CALM2, HNRNPC, CD69, ACAT1, RBMX, PSMB5, SKP1, ITM2B, DGUOK, ERH, RAC2, MRPL24, SF3B6, COX17, EMC3, PFDN2, ANXA7, S100A10, PSMA1, HNRNPA0, PEBP1, PRDX1, COA3, CCT5, NHP2, KLF6, NUDT5, TXNDC17, ACTR3, MRPL18, LGALS9, PIM1, DBI, MYL12A, RAN, ATP5PF, RBM3, AK6, RPL36A, LSM7, SUMO2, NDUFB1, LEPROTL1, VDAC2, VMP1, GLUL, GTF2A2, RPN2, PDIA6, VDAC3, NDUFB8, ATP5PB, HMGN1, HSPB1, RSRP1, EIF4A2, DHRS7, RHOA, HSP90AB1, UPF2, SVIP, GDI2, CD96, GNAS, VKORC1, VPS29, GUK1, MACROH2A1, GHITM, TUBA1B, SNRPE, COPS9, ADA, DYNC1I2, ST13, LSM3, GTF3A, NEGR1, NDUFC2, NONO, CAMTA1, TMBIM6, ZCRB1, PFDN4, POLR2E, COX6B1, ITGAE, TIMMDC1, ATP5IF1, C14orf119, C1QTNF4, CD34, GTSF1, HSPD1, ETFB, CCT8, LUC7L3, NDUFS2, NDUFS4, UQCRQ, SH3BGRL, ARHGAP15, PDIA3, RSL1D1, HNRNPK, EAF2, EGFL7, ACP1, H3-3B, ORMDL1, MDH2, MYC, ATP5MC1, FDPS, MMADHC, UBE2V2, COMMD7, SEC62, PAPOLA, YBX1, TMEM50A, COA6, PSMB7, AKR1C3, CWC15, LDHB, MAGOH, SSU72, GADD45GIP1, IER3IP1, ARL6IP1, EIF1AY, PYURF, HSBP1, ENSA, NCOA4, RPS21, ROMO1, S100B, VIM, GTF3C6, CAT, ANAPC11, PDCD5, MBOAT7, FDFT1, LITAF, NPM1, EIF3D, UGP2, DAZAP2, POLR2L, SMDT1, RSL24D1, TMA7, HMGN3, PA2G4, RGS10, MRPL27, SRSF7, PRDX3, ARPC5, COMMD1, MRPL16, LSM4, SLC38A2, ZNF706, BCAP31, GTF2H5, NUDC, MRPS21, UBL5, EIF5B, NDUFB5, COX14, TEX30, CAPG, TBCB, IL2RG, PSMA4, SON, RNF7, SYPL1, SEPTIN6, CNPY2, MRPL13, CARD19, DDX5, AUP1, CBX3, NDUFA1, TXNL1, PSMB8, PTGES3, PCNA, HNRNPH3, XRCC6, SUB1, NMI, NDUFB2, HNRNPF, MICOS10, DNAJC8, PSMB2, H2AZ1, EEF1E1, SERPING1, ECHS1, MRPL41, DENND10, THYN1, PPT1, SELENOF, SCP2, SEC61G, NDUFA8, CASP4, NDUFA6, EID1, SNRPF, HSP90B1, XBP1, MRPL36, TMBIM4, MRPL57, ZNF207, PSMA2, TIMM8B, DYNLL1, CD99, PRMT1, SPCS2, PNKD, CCT7, EIF2S2, MYDGF, CLEC2B, UBE2N, HNRNPU, ECH1, MTIF3, HNRNPM, BUB3, ATP6V1G1, CCT2, NDUFAB1, CD3D, HSPE1, SNX3, PPP1CA, OST4, PSMC5, TCP1, UROD, SPINT2, CNOT2, RPAIN, MFNG

Column: 13045_2020_941_MOESM17_ESM.xlsx-Supplementary_Table_10-Unnamed_6
Genes (127): C1orf162, MT-CO3, RPS16, LY86, UBA52, AGTRAP, RPL14, PRTN3, SERPINA1, CTSG, RPS15, RPL13A, C1QBP, CST3, PHPT1, EEF1D, RPL12, GPX1, HBA2, RPS15A, SRGN, S100A8, RPL21, RPLP2, CYSTM1, MT-ND1, RPLP1, CST7, RPL32, LYZ, FABP5, BEX3, AZU1, BLVRB, RPL22, RPL10A, DEFA3, RPL10, GAPDH, CEACAM8, CAMP, RPL18, RPL28, RPS9, LCN2, RPL18A, STXBP2, MS4A3, ALKBH7, NPC2, S100A12, CLEC12A, TYROBP, S100A9, CD24, PRDX2, HBG2, HRH2, GPSM3, RPS17, CTSD, CFD, RPS8, CORO1A, RPL37A, AHSP, SLPI, MT-CO1, HBA1, TFF3, MNDA, S100P, MT-ND4L, RPL11, MIF, RPSA, IFITM2, RPS18, GPI, HBD, GRN, NKG7, HBB, IFITM3, ELANE, FTH1, SELL, RNASE2, HMGN2, IFITM1, RPS28, HP, RETN, ITGB2, MT-CO2, RPL23A, MT-ND5, APLP2, PGD, TKT, MT-ND2, FCN1, FTL, CD177, CSTA, DEFA4, HCST, ALOX5AP, RPL29, FCER1G, ACTB, RPL13, CIRBP, RPL15, ATP5MC2, PGLYRP1, MT-CYB, RNASE3, LTF, MPO, RPL6, RPS12, TSPO, CDA, RPS5, MT-ND4, LAMTOR4

Column: 13045_2020_941_MOESM17_ESM.xlsx-Supplementary_Table_11-Supplementary_Table_11_Marker_genes_of_refractory_and_non-refractory_cells_in_tsne_map
Genes (745): MPO, HBB, TERF2IP, CYP1B1, SERPINA11, SEC11C, CTSW, TMSB4X, IFRD2, CENPN, CCNB1, RNPS1, MRPL16, DDAH2, UBE2C, TTC3, TUBA1A, MRPS35, SERPINA1, KIF20A, KNSTRN, GLIPR1, DUSP1, ALAD, PIGC, YBX3, CCDC167, CDA, TLN1, CTSB, CDKN3, UPF2, NSA2, ALOX5, CDK4, CLEC7A, GNL3, HMBS, CDC20, ZWINT, FLOT1, PLEC, LSP1, YEATS4, HSPA8, HES6, NFAM1, MINPP1, EXOSC5, GTF2B, RASSF4, PAICS, HAUS1, BTG1, TNFRSF1B, SHCBP1, IL10RB, CARHSP1, S100A6, MPEG1, CITED2, PPBP, AHNAK, IER3, HSPE1, FCER1G, CD93, CLEC11A, PRDX2, S100P, TUBG1, BASP1, ITGB3BP, ALOX5AP, PTPRC, RCBTB2, CCNB1IP1, SELL, DDX21, CYBB, CKS1B, MLC1, EGFL7, TROAP, PGLYRP1, POU2F2, RETN, BNIP3L, TSC22D1, RAB8A, TREM1, SLC25A51, PRKAR2A, RPA3, MIMS2, NUF2, CTSH, ANKRD22, PIGT, CMTM3, BCL2L12, SMIM24, METTL26, PLXND1, DDX18, CDKN2D, MSRB3, TCN1, CCNA2, DPM2, CYTIP, MMP9, IGFBP7, TTK, MBOAT2, AHSP, HBA1, MACF1, SCCPDH, CD52, CST7, SLPI, HIF1A, XIAP, LCN2, MYC, ACAT2, CMTM2, SH3KBP1, FKBP2, FADS1, ORM1, CRISP3, ISG20, CAPN2, GYPB, IL1B, CFAP36, FOLR3, IGLL1, PTBP1, NSUN5, CTDSP2, CCNA1, SF3B4, PLIN3, BEX1, STIP1, TUBB1, ASPM, NASP, ARHGEF2, GMPPB, NREP, SPDL1, RGCC, KLF1, ASF1B, SPNS3, RANBP1, BUB1B, BORCS7, ZFP36L1, H2AZ2, PARPBP, CDC45, S100A9, DSTN, SREK1, FAM216A, AQP1, HLA-DPA1, RNASEH2A, TRAPPC6A, CDC6, TUBA1B, ESF1, MCM5, MFNG, ASF1A, ADD3, TPM4, SPINK2, HMGB1, AKR7A2, PLK1, CA2, LARP1, IDI1, GFI1, C3AR1, CKAP4, GINS2, LGALS1, HMGB2, HMOX1, OAT, RNASE3, PA2G4, IRF8, ANK1, REXO2, HLA-DMB, SERPINA12, PCNA, HSH2D, PIP4P2, STRAP, PADI4, MGLL, GGTA1, PDHB, ERLIN1, RGS22, S100A10, CKAP2, UCP2, HP, FEN1, PEBP1, TBXAS1, LDHB, CLCN1, ACTL6A, IMP4, TYMS, SPN, VNN2, CASP3, RNASE6, NCAPG, SKA2, RTCB, PRTN3, DUSP11, ANKRD10, FCGR3A, COTL1, MAFB, DKC1, DEK, PTPRE, TIMM23, LILRA2, LMNA, NCF2, LXN, CYTL1, CNTRL, HSP90AA1, SVIP, FUT4, GATA1, CCT2, NDUFAF4, PRMT1, BRI3, CSF1R, DDIT4, EMD, PSMD12, RAB27A, MNDA, CLC, SSPN, LEPROT, FOS, MCEMP1, MCM3, APOLD1, FADS2, ITM2A, HBM, HLA-DMA, ZBTB7A, TPRKB, KLF6, KLF2, HEMGN, UBE2J1, TMPO, CYP4F3, P2RY13, LY6E, EIF2S3, BCL2A1, DIS3L, AURKA, KIF20B, QPCT, CENPF, NUDT7, UROD, RNF130, SOX4, MRPL12, GIMAP4, HMGN2, CD68, CNIH1, PHF19, JCHAIN, GNA15, INKA1, MPC2, IMMT, IL17RA, PRKCD, COL17A1, HBA2, AKR1C3, HSPA9, ARL6IP1, ANXA5, TPX2, MYL4, BEX3, SRGN, TPM1, ARG1, B4GALT3, IDH2, CST3, RNASE2, ELANE, ID2, SELENOS, THBD, CNIH4, LILRB2, KCTD12, H2AX, PWP1, CDCA7, MS4A6A, ALAS1, SUMO3, CAMP, PTK2B, CCDC34, CYB5A, SDR39U1, FCER1A, CHI3L1, NGLY1, HNRNPAB, CTSG, ZFAND5, SATB1, CTSL, UBE2T, FTH1, UNG, ADD2, F3, CAMLG, NFKBIA, FLT3, GMNN, SELENOK, VAPA, SDF2L1, AIG1, IRS2, HMGB3, RPL7L1, CENPW, ADA2, TSPAN2, SAT1, VCAN, NUCKS1, S100A8, TMA16, RTN4, TOMM40, DPP7, TNFSF10, ALAS2, DNTTIP2, GPR160, DEFB1, TUBA4A, SLC7A7, TMEM71, TSC22D3, NDC80, RNF149, MYB, RAB31, BCL2L15, CD36, HLA-DPB1, CSTB, SSR4, DEFA4, RRM2, SLC2A3, MANF, AAMP, ZFP36, PSMD14, MARCKS, CX3CR1, BIRC5, FGL2, STMN1, PIGQ, LTF, PTAFR, NKG7, FGR, AKR1B1, MRPS7, CENPU, SLC75A1, TNFAIP2, DTYMK, GRN, DOK2, CFLAR, SSR3, PPA2, SCAMP2, UFM1, SEC13, PLD3, CLPP, SNCA, MZB1, VBP1, DCAF7, GLRX5, HERPUD1, RGS21, CA1, BLVRA, DERL3, LTA4H, TMEM176A, RGL4, HMGA1, IMPDH2, PSAP, NPW, GPI, CPNE3, TPSB2, AKAP19, SPCS3, LGALS3BP, NUCLEOLIN, LGALS2, FKBP11, WDR33, G0S2, RAD51AP1, RGS19, SMAP2, BIRC3, SLC35B1, DUSP6, CALR, ZYX, ICAM4, AURKB, SMIM10L1, PSRC1, HBD, MGST3, AZU1, CD82, RACGAP1, VIM, IP6K2, JPT1, ARFGAP3, CKS2, MAD2L1, PRKCSH, PLTP, SLC25A39, ITM2C, SNRPB, SOD2, EVI2A, HBG2, BLVRB, ZHX1, SYVN1, CKAP2L, EIF5B, TMBIM1, ADA, IGLL5, DTD1, B4GALT5, GSN, TMEM106C, HLA-DRA, ANLN, COPS5, ANXA2, PPDPF, NUSAP1, EIF4EBP1, TENT5A, CEACAM1, CPVL, EFHD2, MSI2, KPNA2, ATP8B4, CYSTM1, PDLIM1, CD27, METAP2, SLC25A52, SLC40A1, JAML, DDX39A, SCPEP1, RBBP7, TFRC, LTB, ITPA, DHRS9, HLA-DQB1, DMXL2, SELENOP, BAZ1A, MCM7, CENPK, LGALS3, SLC38A5, MRPS15, TUBB4B, SLC2A1, PYCR1, MIF4GD, FECH, CD74, NAAA, PECAM1, ENTPD1, CXXC5, RAD21, CFP, SLC4A1, IGSF6, CD14, SMIM1, IFI35, RHAG, ORC6, SLC11A1, GRK2, PRSS57, TOP2A, GOSR2, PRKAR2B, MSRB1, NUP37, GYPC, CHD2, KIF11, MMP8, CSF2RA, DIDO1, EBNA1BP2, MT2A, TFDP2, CD24, RPF2, GTSF1, CD84, SAMHD1, CEBPD, OAZ2, NUCB2, TACC3, FCGR1A, MCM4, SPCS2, CD79A, GYPA, RUVBL1, CD59, PRPF38B, P4HB, UBE2R2, HSP90B1, HTATIP2, TNFRSF17, MYDGF, CENPM, UPK1A, DNAJC9, LSM4, MKI67, CTSS, TK1, INSIG1, TUBA1C, PDIA6, PTTG1, CALHM6, SURF4, GLO1, SLC25A37, CD69, SLC25A5, PPP4C, S100A4, SMARCA5, XBP1, ERGIC1, IRF1, PLBD1, TMEM14B, TYMP, GFI1B, CEACAM6, COMT, CXCL8, RFC4, HSPD1, FPR1, MS4A7, CLEC5A, ANGPT1, PILRA, ADH5, SMC4, EPB42, MND1, SNRNP35, PIM2, MS4A3, SHANK3, TIMP1, UQCC2, RPL22L1, BZW2, ICAM3, HOPX, KCNA5, MDK, GCA, VSTM1, CENPH, RIPOR2, POLR1F, DNAJC15, PDIA4, G6PD, APOC1, SERPINB10, CD86, FCN1, KRT10, H2BC21, CCT6A, S100A11, DLGAP5, RP9, PRC1, PCLAF, CCNB2, RPIA, S100A12, DUT, PLPP5, SNRPA, CEBPB, ELF1, SNRPB2, GIMAP7, HLA-DRB1, CPA3, IL1RN, FARSA, OGFRL1, CFD, TMEM176B, CCL23, OLR1, CAST, H2AC6, DHFR, MCM6, CDK1, CEACAM8, DEFA3, EVI2B, FAM107B, RAN, KIF23, COA1, IFI27, STOM, CD300E, HSPA1A, AICDA, CSTA, PPIB, CHCHD10, BTG2, DNMT1, DUSP22, DNAJC3, SLAMF7, GGH, UGCG, TUBB, C1QBP, CD48, MAN1A1, VCP, DMTN, SULT1A1, MT-ATP8, THEMIS2, RNASEH2B, H2AZ1, GATA2, LILRB3, H1-10, CEBPE, RGS2, ANXA3, BRIX1, TMEM14C, BPI, HJURP, TPSAB1, C5AR1, VNN1, LYZ, LMNB1, ATP5MC1, UQCRFS1, IGFBP2, HCK, NME1

Column: 13045_2020_941_MOESM17_ESM.xlsx-Supplementary_Table_11-Unnamed_7
Genes (724): PPBP, VNN1, LYZ, RPL22L1, MFNG, MMP8, BIRC5, NDUFAF4, RBBP7, MCM4, MCM6, NUDT7, TUBA4A, HBM, TRAPPC6A, ANXA3, UBE2C, SPINK2, SCAMP2, ADH5, CST3, CEBPE, IMMT, IFI35, BPI, G0S2, PPA2, BUB1B, SLC25A37, RNF149, GATA1, NSA2, SMIM10L1, IGLL1, CFP, PIP4P2, CD79A, SKA2, KLF6, CSTB, IER3, IMPDH2, ENTPD1, SLC7A7, PA2G4, INSIG1, APOC1, LEPROT, C3AR1, TACC3, SELENOK, MS4A3, LILRB3, TIMP1, DSTN, KRT10, SPCS3, RNASE3, CXCL8, CLEC7A, VSTM1, ZFP36L1, TREM1, NCF2, RGS2, ANKRD10, PDLIM1, SRGN, JPT1, ESF1, CA2, CCNB1, TENT5A, EVI2A, BNIP3L, PEBP1, SURF4, PTBP1, BLVRA, DTYMK, H2AZ2, AHNAK, AKR1C3, GCA, NUSAP1, CKS1B, CYP1B1, HLA-DPA1, KIF23, G6PD, CENPF, CENPM, CAMP, RAB27A, PRDX2, ITM2A, PWP1, BLVRB, HLA-DRA, HIF1A, RNASE6, CXXC5, HLA-DPB1, CEACAM6, LTB, PCNA, KPNA2, CENPW, CD74, APOLD1, HEMGN, CENPH, TMEM14C, LGALS3BP, H1-10, CD14, ASPM, S100A10, GPI, SATB1, CDA, HSH2D, FCN1, SOD2, AAMP, HES6, VBP1, GYPB, HSP90AA1, MYC, HMGB1, TMSB4X, CNIH1, CFD, NDC80, S100A8, BZW2, PLTP, PIM2, HSPE1, NUCLEOLIN, NUCKS1, FCGR3A, IGLL5, SSR3, FTH1, MPEG1, DIS3L, GIMAP4, CSF2RA, CD48, IDH2, PECAM1, COL17A1, ISG20, GRK2, LSP1, DEFA4, GYPC, SPNS3, RGS19, CD86, CD24, CENPK, SMC4, PADI4, CHI3L1, ATP8B4, S100A11, CYTIP, ALAS2, SELENOS, HMGN2, CD68, CTSW, MSI2, ITM2C, TMEM71, HSPA9, CHD2, FCER1A, TTC3, MPC2, NME1, B4GALT5, BEX3, BAZ1A, SSR4, RNF130, ANXA2, FPR1, CENPU, MDK, AKR7A2, TUBA1C, SMIM24, ACAT2, SERPINA1, GGTA1, SMARCA5, RNASE2, EIF5B, CKS2, H2AZ1, MAN1A1, KIF20B, BORCS7, MRPS35, EMD, SLPI, BTG2, RANBP1, DDX21, CCNB2, RETN, UQCC2, HERPUD1, S100A6, IFRD2, STRAP, DNTTIP2, TPX2, CMTM2, LMNB1, IRF1, PIGT, XIAP, ADA2, ALOX5, PGLYRP1, SLC2A1, ASF1B, IP6K2, CYB5A, MT-ATP8, BCL2L15, CDKN3, HLA-DMA, CA1, LSM4, GMNN, QPCT, TPRKB, NASP, CTSS, HMBS, RFC4, CD36, DLGAP5, CSF1R, CDC6, CPNE3, GGH, PLD3, DUSP22, METAP2, FCGR1A, PRKCSH, PTPRE, DNAJC15, MSRB3, OAT, MKI67, EBNA1BP2, HBG2, UBE2J1, PTK2B, RACGAP1, DERL3, CEACAM1, UFM1, LGALS2, TYMS, P4HB, LXN, CPVL, RAB8A, WDR33, MIMS2, FGL2, CALHM6, MARCKS, MYL4, TUBA1B, FCER1G, COPS5, EFHD2, GATA2, IGSF6, TPM1, LY6E, DEK, SYVN1, PRMT1, AZU1, TTK, RASSF4, DHRS9, PLK1, PSAP, MAD2L1, GSN, COMT, PSRC1, PPIB, FECH, P2RY13, SAMHD1, DNAJC3, JCHAIN, CTSB, HTATIP2, ACTL6A, CYP4F3, KIF11, FLOT1, ATP5MC1, CPA3, PLPP5, LILRA2, ORM1, IRS2, NCAPG, ZHX1, DUSP1, CKAP2, C5AR1, ARG1, UQCRFS1, RPA3, METTL26, RAD51AP1, ANXA5, RNASEH2A, FKBP2, ZYX, GIMAP7, NREP, BRIX1, ANK1, OGFRL1, EIF4EBP1, PRSS57, RAB31, TYMP, SLC4A1, HP, DIDO1, AQP1, RAN, TK1, GYPA, ALOX5AP, KLF2, MCM3, CD27, CCNA1, SLAMF7, SELL, HSPA8, REXO2, VNN2, PRKCD, TUBA1A, MLC1, PARPBP, HMOX1, SERPINB10, DDIT4, KLF1, SDR39U1, GINS2, CD300E, PRKAR2B, DEFA3, LMNA, HAUS1, BASP1, SPDL1, IFI27, XBP1, TLN1, NKG7, TPSAB1, STMN1, PLBD1, CD82, ELANE, S100A4, DHFR, MCM5, COTL1, NFAM1, PLIN3, BIRC3, ARHGEF2, MNDA, DCAF7, H2AX, FADS2, DUSP6, PTTG1, MRPL12, TNFRSF17, RCBTB2, TCN1, DMTN, UGCG, SH3KBP1, SNRPA, GOSR2, SLC75A1, PDIA4, FOLR3, C1QBP, FARSA, GLIPR1, RNPS1, SLC35B1, FUT4, IGFBP2, SLC25A39, TMEM106C, BTG1, PPP4C, CFLAR, BCL2L12, LDHB, UBE2R2, RP9, ZFP36, IL1B, CALR, HLA-DMB, ASF1A, MRPS7, SNRNP35, RUVBL1, CCT2, FOS, KCTD12, SREK1, TMPO, MYB, ANLN, TOMM40, AHSP, SULT1A1, TSPAN2, THEMIS2, CDKN2D, NFKBIA, SLC25A5, TFRC, PRPF38B, ID2, GPR160, SLC2A3, MS4A6A, LARP1, TMEM176B, CFAP36, CMTM3, MBOAT2, DEFB1, DPP7, NAAA, TPM4, FLT3, CD52, PHF19, RTN4, UPF2, TBXAS1, GTF2B, AURKB, CSTA, CTSH, CCNA2, TUBB, MACF1, HBB, SEC13, CLEC5A, NGLY1, CNTRL, YBX3, PYCR1, CDK1, ARFGAP3, MS4A7, RGL4, TFDP2, VCAN, ZBTB7A, CAST, MZB1, FKBP11, RPF2, TSC22D3, IMP4, TMA16, UCP2, LTF, ITGB3BP, CDCA7, CHCHD10, PAICS, PRC1, FGR, HBD, CST7, AKR1B1, PSMD12, SPN, KIF20A, MSRB1, CX3CR1, DDX39A, PILRA, BRI3, DPM2, HMGB3, RPL7L1, RTCB, H2BC21, SPCS2, ORC6, SOX4, ALAD, SAT1, IL17RA, GFI1, ERGIC1, TPSB2, FAM107B, TMEM14B, PLXND1, ICAM3, DOK2, MIF4GD, ANKRD22, CITED2, FAM216A, LILRB2, RNASEH2B, IRF8, DUT, KNSTRN, TMBIM1, CD84, PDHB, NUF2, TUBG1, CCDC34, BEX1, MINPP1, GLO1, PRKAR2A, GFI1B, CRISP3, TOP2A, DKC1, TNFRSF1B, PPDPF, NUCB2, PSMD14, ARL6IP1, NPW, SLC38A5, EXOSC5, CLEC11A, TIMM23, MGLL, ZWINT, VCP, TMEM176A, GRN, MMP9, AKAP19, AURKA, COA1, B4GALT3, CAMLG, CNIH4, HLA-DRB1, EPB42, GMPPB, RIPOR2, HBA1, DNMT1, BCL2A1, CYTL1, MCM7, SMAP2, SCPEP1, SEC11C, STIP1, TNFAIP2, MRPL16, VAPA, CDC45, FADS1, MND1, CCNB1IP1, MAFB, CYSTM1, CASP3, MGST3, MPO, SHCBP1, HCK, ADD2, CD69, ERLIN1, CKAP2L, HSPD1, TUBB4B, CDK4, CCDC167, NSUN5, CLC, SNCA, FEN1, EGFL7, ZFAND5, S100A9, CENPN, GTSF1, SDF2L1, HJURP, LGALS1, SELENOP, OLR1, LGALS3, GNL3, CTSG, RHAG, ITPA, DDX18, INKA1, OAZ2, MRPS15, CD93, CDC20, CD59, CKAP4, ANGPT1, LTA4H, DDAH2, ADA, UROD, DMXL2, CARHSP1, CEACAM8, H2AC6, LCN2, S100A12, JAML, SF3B4, GNA15, ADD3, MCEMP1, TERF2IP, EIF2S3, RPIA, SVIP, PLEC, CCT6A, CAPN2, SNRPB, MYDGF, AIG1, HNRNPAB, HMGA1, SCCPDH, MANF, HLA-DQB1, IL1RN, STOM, RRM2, HMGB2, CEBPB, PRTN3, CLPP, NUP37, IGFBP7, TROAP, HSPA1A, CEBPD, PTAFR, VIM, CTSL, HOPX, ALAS1, SUMO3, SMIM1, POU2F2, SLC40A1, CCL23, POLR1F, CTDSP2, IL10RB, IDI1, SLC11A1, PDIA6, YEATS4, MT2A, GLRX5, TNFSF10, HBA2, RAD21, CYBB, UBE2T, S100P, DTD1, HSP90B1, UNG, PCLAF, ELF1, DNAJC9, PTPRC, RGCC, TSC22D1

Column: 13045_2020_941_MOESM17_ESM.xlsx-Supplementary_Table_14-Supplementary_Table_14_Highly_expressed_genes_in_AML_compared_with_the_Human_Cell_Landscape; 13045_2020_941_MOESM17_ESM.xlsx-Supplementary_Table_14-Unnamed_6
Genes (377): TFPT, HOXB3, BIN2, TBXAS1, MSRB3, NUP214, ORAI2, RUNX1, TMEM160, TWF2, APOBEC3C, N4BP2L1, WAS, HOXA9, FAM216A, SELL, ARPC1B, ANGPT1, MYO1G, PXK, ITGA4, CUTC, GCA, HCST, SCCPDH, CASP6, LCP2, PRKCB, MAPKAPK3, BID, BAHCC1, ANKRD13D, CNPY3, SKAP2, LAIR1, NXT2, PDCD2, EAF2, TACC3, TRAF3IP3, RPS6KA1, HAL, RFC4, CYBA, CHST12, HACD1, EVI2B, INKA1, SLC17A9, FLI1, CNN2, ZYX, CD53, HRH2, TRH, C15orf61, SORL1, C16orf54, LY86, IDH2, CEBPA, SPN, TPP1, SMIM3, FYB1, GMDS, ANKRD49, CARD8, PGD, SUCNR1, POLR3K, GAPT, TYMS, RNF24, UBE2L6, LIMD2, SLC25A29, SMIM10L1, FXYD5, RNF130, COMMD7, ARRDC1, C11orf21, P2RY8, GAMT, NDUFAF8, GPSM3, MPG, EMB, CITED2, FLT3, NPM3, M6PR, CCNA1, DENND10, GMFG, ACAP1, COMMD3, ETV6, MYB, ATP8B4, ING4, P2RX1, RAC2, SYNGR1, TKT, GTF3A, CASP1, GUCY1A1, MPP1, ADGRE2, LGALS9, RHOH, AIF1, PPP1R18, RCSD1, OXLD1, GNA15, LMO2, NMI, QTGAL, EGFL7, LYZ, CXCR4, SNX20, CDCA7, LYL1, CD34, MSI2, FERMT3, MFSD1, TFDP2, BTK, MIF4GD, RGS19, VSTM1, NDUFAF6, PSMB8, LCP1, TNFSF13B, PRAM1, NEGR1, FAM174C, PTPN6, DOCK2, AKR1C3, INPP5D, PM20D2, PYGL, HOXA7, RPS4Y1, GLIPR1, CDCA7L, RASSF1, CDK6, HHEX, DENND6B, ARHGAP30, ARHGAP25, FAM117A, TTC27, HACD4, RAB5IF, HCLS1, FARSA, ACSM3, PIWIL4, SLC39A3, TESPA1, ITM2A, GPN3, SPNS3, RAB27A, FMNL1, RNF166, SWSAP1, CD52, IRF5, SYK, NAPRT, CD38, CLEC11A, C1orf162, SELPLG, IL2RG, RFLNB, FUT4, ADGRE5, RNASE6, DOCK8, ARHGAP15, HOPX, ARHGEF6, S100Z, RPUSD3, PIGBOS1, RAB44, GINS2, SMC4, CENPU, APBB1IP, ADISSP, LAGE3, CD79B, PTDSS1, TRMT1, ZNF428, FES, ARRB2, ARHGDIB, HSH2D, LAT2, CASP3, PLCB2, TFEC, ITGB2, ADRB2, PSMG4, UBA7, CNTRL, MLC1, CARD19, RNF113A, AAK1, MPST, TENT5A, IRAK3, GIT2, CAPG, EIF4EBP1, MAN2A2, SLC2A5, ERLIN1, MCM5, PCLAF, PTK2B, ARHGAP9, MCM7, POU4F1, ANXA2R, RASGRP2, SLC22A16, NIPSNAP3A, RGS18, SATB1, PARP8, CMTM3, CD84, UCP2, NCKAP1L, CD44, EBPL, NCF4, PDE6G, PLEK, NME4, RNASET2, MYC, ADA, BIK, CALHM6, MBOAT7, ARHGAP45, DCK, GRK2, LAPTM5, ICAM3, GYPC, RAB8A, RNASEH2C, TRAPPC6A, MRPS34, SMIM24, CCL1, SMYD3, METTL26, RAB7B, TASL, NICOL1, CLMB, HAGHL, PTPN7, ICAM2, DPEP2, RILPL2, SLC75A1, S1PR4, FTO, ATG16L2, SCNM1, NPW, TOP1MT, DCLRE1C, SHKBP1, YDJC, BAALC, SERPINB1, TYROBP, ANKRD28, STAC3, CDKN2C, CD96, PPP1R27, RNASEH2B, RAB37, IKZF1, TMIGD2, TIPE2, CMTM7, CFAP119, LYSMD2, CCDC85B, DUSP23, NUDT1, MYO1F, PYCARD, TEX30, TM7SF3, EPX, STXBP2, CASP4, TSPAN32, DOK1, EVI2A, TK1, CELF2, RAB32, CAT, CD37, FAH, CD82, CD300A, STING1, NRROS, DPP7, POLR1F, CD244, MFNG, TAOK3, EXOSC5, PRKACB, PSMB9, CCDC57, RNF220, DNAJC9, ZBTB16, HOMER3, DEF6, MSRB1, IL3RA, STK26, NT5C, CD302, ZNF22, SPI1, ARHGAP4, PLAC8, PRSS21, SYTL1, PARVG, EIF1AY, ABRACL, ATP2A3, DNTTIP1, CORO1A, LYST, KCNAB2, SRGN, TBC1D10C, DNTT, HENMT1, CD33, BAX, MIS18BP1, IMP3, DNAJC1, RHOG

Column: 13045_2020_941_MOESM14_ESM.xlsx-P01-Unnamed_0; 13045_2020_941_MOESM14_ESM.xlsx-P01-gene
Caption: BMMCs. We used Microwell-seq on three healthy donors and established the analysis pipeline (Fig. S**1**)  Additional file 14: Table S1. Marker genes of individual t-SNE map
Genes (351): CD1E, TMEM147, RPL4, SELENOS, DUT, ATP5MC1, TMEM208, GHITM, S100A10, ATP5MK, HLA-DMB, ALG5, FTL, HNRNPA2B1, LGALS2, NAP1L1, SH3BGRL3, RANBP1, LSM3, HBA2, CD1C, MRPL33, RPA3, MANF, PET100, SAT1, PEBP1, TPT1, NDUFA2, VIM, EEF2, CST3, SEC61B, PSMB9, HLA-DRA, EAF2, MNDA, DBI, S100A8, ELANE, ATP5IF1, CKS2, DYNLL1, PKM, RHOA, OSTC, HLA-DQB1, H2AZ2, HBB, MIF, S100A9, ELOB, RPN1, NDUFS6, SLC25A3, OAZ1, MRPS21, UQCRQ, TSPO, BUD23, ARPC1B, EMP3, CKLF, CKS1B, CARD16, RAN, IRF8, CTSA, PABPC1, YWHAZ, HPGDS, CTSS, COX6B1, C12orf57, IFITM2, PRSS57, NUTF2, SRSF3, ZFP36L2, TRAM1, GNLY, CA2, RABAC1, SELENOT, COX7B, CNPY2, MRPL22, HERPUD1, PLAC8, PRTN3, ATP5F1E, ELOC, SPCS2, ITM2C, TSC22D3, NDUFAF3, PDIA4, NOL7, SRSF7, TMBIM6, TYROBP, NDUFA3, REEP5, NPM1, ERH, ARPC5, XBP1, MACROH2A1, MYL12A, SNRPE, ERGIC3, HLA-DQA1, RPL5, NDUFA1, SERP1, PSMA5, SSR4, TMSB4X, SERPINB1, B2M, DERL1, EEF1A1, FKBP11, HLA-DPB1, HSPE1, ISG20, FCN1, TMSB10, MT2A, CFD, PTTG1, EIF3H, ANXA1, ANXA2, AZU1, SELENOK, HLA-DMA, PSME2, DDX5, CHCHD2, MT-ND3, GGH, CD52, CYCS, NDUFB8, CTSG, NKG7, PRSS21, COXFA4, GSTP1, TKT, FCER1G, SEC62, CLIC1, MT-ND1, BANF1, RPS2, HLA-C, MZB1, TIMM8B, HMGN2, LCP1, KDELR2, SSR2, FCER1A, ATRAID, S100A4, ACTB, HLA-A, CCL5, UFM1, CD99, LYZ, PRDX4, RPL9, SPCS3, SSR1, IL2RG, STMN1, PTMA, P4HB, LAPTM5, PLPP5, SMIM24, CD74, GLRX, CALR, PPIA, LSP1, ATP5PF, EIF1, HSPA5, SRP9, ATP5MC3, CALM1, NDUFB11, PARK7, NOP10, UBC, TNFRSF17, PSMB1, NDUFB3, ECH1, CALM2, TAGLN2, COPE, FTH1, LGALS1, TMEM258, JCHAIN, PSMB3, SUMO2, LMAN2, NUCB2, FKBP2, CCND2, NDUFC1, CRELD2, AP2S1, COX8A, NREP, UBB, RPL12, COX17, COX7A2, LSM4, MPO, LST1, TUBA1B, TMED9, SRGN, HCST, SNRPC, PPIB, CST7, ITM2A, SUB1, CAP1, ITGB2, NDUFAB1, FOS, HMGB1, NDUFB6, OST4, SNRPB, SNU13, SNRPF, SEC11C, SRP14, SNRPG, LSM1, LIMD2, ANAPC11, UQCRH, RPL36AL, LRPAP1, NDUFB4, TRMT112, HLA-DRB5, ILF2, COX6A1, CSF3R, CORO1A, LSM5, BST2, PCNA, PCLAF, MYC, SEC13, POLR2L, MYDGF, UBE2J1, GPX1, SEC61G, CD63, RPSA, NME1, MRPL52, CYTL1, COPS9, SNRPD3, NAA38, SPCS1, EIF2S2, S100A11, RPL7A, RSL1D1, CSTA, NDUFA6, CUTA, SLIRP, MRPL51, JTB, SOD1, H2AZ1, LMAN1, TMED10, EIF5A, EIF4EBP1, JAML, SDF2L1, TUBB, SAMHD1, PSMB2, SOX4, CD38, RNASE2, NDUFB7, PSAP, AGR2, DERL3, GRN, RSL24D1, CLEC11A, UBE2C, ARF4, ITM2B, NDUFB1, GYPC, ROMO1, RPS27L, PSMA3, HBA1, MS4A6A, HLA-B, HLA-DRB1, CIAO2A, HMGB2, PSMB6, SSR3, GLO1, MYL6, PSMD8, PDCD5, HSP90B1, PRDX5, NDUFS5, PDIA6, S100B, HLA-DPA1, S100A6, HM13, PRDX2, PRDX1, TNFSF13B, HMGN3, SNRPD1, TXNDC17, RPN2, POMP, AURKAIP1

Column: 13045_2020_941_MOESM14_ESM.xlsx-P02-Unnamed_0; 13045_2020_941_MOESM14_ESM.xlsx-P02-gene
Caption: BMMCs. We used Microwell-seq on three healthy donors and established the analysis pipeline (Fig. S**1**)  Additional file 14: Table S1. Marker genes of individual t-SNE map
Genes (109): ERH, PA2G4, CSTA, ANP32B, HMGB1, PCNA, TK1, FCER1A, TPSB2, CXCL8, CAT, SEC11A, LSM4, SNRPF, NFKBIA, ZFP36L2, CD24, SERPINB1, ATF4, H2AZ2, MS4A3, HMGN2, FTH1, CREG1, PI15, HMGA1, PRTN3, CALR, SOX4, SIVA1, NDUFB1, RANBP1, RNASEH2C, S100A6, PLEK, BEX3, HLA-B, SAT1, PPIB, MGST1, IFITM2, H2AZ1, NUCB2, C12orf57, AZU1, SLC25A5, TYMS, NAA38, CXCR4, FOS, TIMP1, PCLAF, SNRPG, EREG, S100A4, ELANE, STMN1, CALM1, SRGN, AK2, SH3BGRL3, HNRNPD, LGALS1, DECR1, RHOH, UGP2, BTG1, CD53, SRSF7, CD63, CST3, B2M, TMSB4X, SELENOP, TUBB, ALOX5AP, RAN, RNASEH2B, HLA-A, NASP, TUBA1A, IGLL1, CD99, VIM, TPI1, SNRPB, NUCKS1, DBI, TSC22D3, TUBA1B, SEC61B, COX8A, H3-3B, CTSG, CFD, RNASE2, SVIP, PFN1, DUT, HSPD1, HMGB2, CLC, KTN1, TXNIP, PPA1, DUSP1, CST7, GLUL, MPO

Column: 13045_2020_941_MOESM14_ESM.xlsx-P03-Unnamed_0
Caption: BMMCs. We used Microwell-seq on three healthy donors and established the analysis pipeline (Fig. S**1**)  Additional file 14: Table S1. Marker genes of individual t-SNE map
Genes (172): CKS2, HSPE1, CLCN3, PGLYRP1, CLCN4, RAN, HNRNPA2B1, MYDGF, ALOX5AP, JCHAIN, SPCS2, TUBA1B, CD34, PRG3, UBE2I, RNASE3, GUK1, ALG5, ANXA3, HPGDS, HLA-A, MT-ND3, LAPTM4A, CCL5, ITM2B, SERPINB1, CA1, HCST, PSAP, EEF1B2, HERPUD1, TSPO, RTRAF, CTSB, CITED2, CNRIP1, OSTC, LST1, RPLP2, GNLY, FCN1, ITM2C, TYROBP, NDUFB9, MRPL33, ATP5F1C, S100A4, MGST1, CLEC11A, RGS2, MRPL16, POLR1F, MDH1, PLBD1, FTL, PPIB, SNRPB, DERL3, HBD, EEF2, PRDX3, H2AZ1, IFITM2, NKG7, CALCOCO2, HLA-DRB1, COTL1, TKT, TK1, EEF1A1, C1orf162, OST4, CFD, MRPS18B, ARL6IP1, UBE2C, PFN1, CST7, SARAF, SNRPD1, RGL4, EAF2, AHSP, RPL9, HLA-E, MS4A3, PSMB7, DUT, GRN, HNRNPA1, SUB1, HLA-C, MZB1, LTF, GNAS, MYL12A, HLA-B, RPSA, CTSS, CSTA, ASAH1, SRSF7, RNASEH2B, TMBIM6, XBP1, TSC22D3, FKBP2, CALM1, TPSB2, CAMP, ACTB, TMEM219, PRDX1, MS4A6A, GCA, HBB, IFI6, AIF1, CALR, NDUFS3, SDCBP, LCN2, FCER1A, SAT1, TPT1, STMN1, NCOA4, S100A11, SLC25A5, LMO4, PPIA, HMGB1, COX8A, SDF2L1, COX5A, ANAPC11, BPI, RPS8, ARF4, HBA1, ANP32B, ARPC1B, B2M, ANXA2, LIMD2, CKS1B, SEC11C, S100P, EPX, TUBB, S100A12, NDUFB2, GZMB, HPGD, GLRX, ISG20, PTTG1, MNDA, TNFRSF17, MPO, DYNLL1, HACD1, S100A10, SEC61G, NUCB2, LCP1, GATA2, NDUFB6, PCLAF, EMP3, IGLL1, CD74

Column: 13045_2020_941_MOESM14_ESM.xlsx-P03-gene
Caption: BMMCs. We used Microwell-seq on three healthy donors and established the analysis pipeline (Fig. S**1**)  Additional file 14: Table S1. Marker genes of individual t-SNE map
Genes (200): RAN, GUK1, NDUFB2, CFD, TUBB, JCHAIN, SEC61G, HSPA5, ARPC1B, NDUFS3, PRTN3, LST1, SNRPB, CKS2, TK1, FTL, RNASEH2B, MRPL16, ISG20, NDUFB9, TSPO, OST4, STMN1, TNFRSF17, CD34, SDF2L1, CALR, HLA-E, CKS1B, HLA-DPB1, NKG7, GZMB, ITM2B, POLR1F, SEC61B, CTSS, HCST, RTRAF, PTTG1, HLA-DRB1, S100A4, SOX4, ARL6IP1, MRPS18B, P4HB, NDUFB6, GNLY, PLBD1, MYL12A, HPGDS, GRN, NUCB2, ANXA3, EPX, CAMP, SRSF7, MS4A3, CST3, ACTB, GLRX, MDH1, RNASE2, MYDGF, PRDX3, SAT1, MT-ND3, FCN1, PSAP, PLAC8, FCER1A, TUBA1B, MGST1, SDCBP, ASAH1, S100A6, HSPE1, PPIA, RGL4, HLA-C, FTH1, CST7, MS4A6A, TYROBP, S100A12, MRPL33, PCLAF, SNRPD1, MNDA, PFN1, HBB, LIMD2, CTSB, EEF1B2, CALCOCO2, SUB1, LCN2, HNRNPA1, EAF2, CCL5, SLC25A5, COTL1, EEF1A1, S100A11, HLA-DPA1, ANP32B, RNASE3, SPCS2, ATP5F1C, IFITM2, TPSB2, LMO4, HACD1, HBA1, S100A10, OSTC, CSTA, ANXA2, CNRIP1, SPARC, LYZ, HPGD, RGS2, PRDX1, CITED2, TMSB4X, AHSP, EEF2, UBE2C, COX5A, SRGN, COX8A, HBD, HMGB1, ALG5, IFI6, ALOX5AP, SEC11C, FKBP2, PSMB7, HLA-A, LCP1, DERL3, XBP1, DYNLL1, RPSA, HLA-B, TMBIM6, IGLL1, RPL9, HNRNPA2B1, S100A9, S100A8, C1orf162, NCOA4, HERPUD1, TKT, MZB1, SARAF, S100P, PPIB, DUT, AZU1, UBE2I, GCA, RPLP2, H2AZ1, HMGB2, CD63, DBI, ANAPC11, ELANE, BPI, TSC22D3, GATA2, RPS8, CALM2, PRG3, ARF4, SERPINB1, MPO, HSP90B1, EMP3, VIM, CALM1, CA1, CTSG, HBA2, CLC, CD74, GNAS, LTF, AIF1, FCER1G, B2M, TMEM219, PGLYRP1, ITM2C, TPT1, CLEC11A, LAPTM4A

Column: 13045_2020_941_MOESM14_ESM.xlsx-P04-Unnamed_0
Caption: BMMCs. We used Microwell-seq on three healthy donors and established the analysis pipeline (Fig. S**1**)  Additional file 14: Table S1. Marker genes of individual t-SNE map
Genes (122): CD74, BPI, TMEM123, HEMGN, SPINK2, PSAP, SRI, CITED2, GLRX, HLA-A, NPM1, CEACAM8, STMN1, SOX4, CD24, TPT1, ACTG1, MRPL51, PSMA3, LAPTM5, MMP8, IFI6, MGST1, MT2A, PCBP2, TSPO, HLA-DRA, SERPINB1, ATP5MC2, ANP32A, ACTB, HSP90B1, PSMB7, GNAS, LCP1, SLC25A37, SSR4, ANP32B, TSPO2, SLC4A1, PTTG1, CTSS, TALDO1, HAT1, COX7B, PSMB1, HMGB2, CALM3, SNRPD1, S100A6, TMEM14C, PGLYRP1, CTSG, GYPC, PCNA, TMEM14B, MS4A3, H2AZ2, LTF, CCL5, CAT, ATP6V1G1, ANXA11, TMBIM6, PCBP1, ATP6V0E1, PRDX1, CA1, AP2S1, PSME1, DECR1, PLSCR1, CD59, UROD, BLVRB, IFITM3, CAP1, GYPA, PLAC8, SELL, HBD, FBXO7, GRN, HLA-B, MGST3, YBX1, SNX3, ATP5IF1, GCA, LGALS1, RHAG, RPL6, CD99, CLEC2B, IFI27, NDUFB9, S100A10, EMB, ALAS2, ACTR2, CALM1, LTA4H, HLA-DPA1, SLPI, PRDX2, NPC2, CKS2, TKT, HBM, CAMP, HLA-DRB1, UCP2, MRPL33, GNLY, COX8A, CA2, GYPB, HMBS, DAZAP2, HCST, SMIM24, FCN1

Column: 13045_2020_941_MOESM14_ESM.xlsx-P04-gene
Caption: BMMCs. We used Microwell-seq on three healthy donors and established the analysis pipeline (Fig. S**1**)  Additional file 14: Table S1. Marker genes of individual t-SNE map
Genes (157): LAPTM5, HBA2, SNRPD1, NDUFB9, ATP5MC2, PCBP2, H2AZ2, S100A6, LCP1, CD99, PFN1, HSP90B1, CTSS, SOD1, AP2S1, ATP6V1G1, SRGN, PSMA3, RPL6, NUCB2, SLC4A1, SLPI, HLA-C, SERPINB1, PSMB7, BPI, AHSP, SPINK2, CLEC2B, MT2A, MPO, LYZ, PTTG1, TUBA1B, CTSG, CSTA, S100A12, NKG7, FBXO7, ATP5IF1, HCST, DAZAP2, GLRX, S100A8, SNX3, HBA1, PRTN3, DEFA4, SRI, ACTB, PSAP, PRDX1, TSPO, ACTR2, IFI6, CITED2, SLC25A37, CEACAM8, PLAC8, RHAG, HEMGN, COX7B, SMIM24, CAP1, PSMB1, SNRPB2, MRPL33, HBM, HLA-DPA1, HLA-DRB1, PSME1, IFI27, OAZ1, STMN1, GYPA, SSR4, PCNA, S100P, GNLY, CD74, S100A11, NPM1, TMEM14B, LTA4H, TPT1, CD24, PGLYRP1, MGST3, ACTG1, CST7, CKS2, CALM1, LGALS1, TMBIM6, NPC2, HLA-B, BLVRB, CCL5, S100A10, FTH1, MMP8, RNASE2, CA1, YBX1, PCBP1, CA2, LTF, GYPC, HBB, ALAS2, HLA-A, CD59, UCP2, HMGB2, HAT1, COX8A, FCN1, HLA-DRA, AZU1, MGST1, ANXA1, HOPX, PLSCR1, ALOX5AP, TALDO1, SOX4, TKT, S100A9, VIM, HMBS, CAT, MRPL51, ANP32A, IFITM2, GRN, UROD, GCA, CAMP, ANP32B, RNASE3, MS4A3, GNAS, CALM3, CD52, DECR1, PRDX2, CD63, MNDA, HBD, EMB, GYPB, ELANE, SELL, IFITM3, TMEM123, TMEM14C, ATP6V0E1
